Paper: PMC7370493
Gene lists read by software from the paper's tables and supplementary files (Rummagene). Names were converted to human gene symbols, whatever the organism studied; row order is not kept.

Column: 12864_2020_6887_MOESM1_ESM.xlsx-Table_S3-Unnamed_1
Caption: Individual genomes of **1**  Additional file 1: Table S1. Sample information for each horse (86 individuals) used in this study. Table S2. Number of SNPs for each breed. Table S3. Positively selected genes (top %1) identified by Fst method. Table S4. Overrepresented GO categories among genes showing high Fst values in DBP. Table S5. Positively selected genes identified by top 1% highest log2 (θπ·DBP/θπ·THB). Table S6. Gene functional enrichment categories showing high log2(θπ·DBP/θπ·THB) values in DBP. Table S7. Positively selected genes identified (top%1) by XP-CLR method. Table S8. Gene functional enrichment categories showing high XP-CLR values
Genes (346): AFF4 BMP2 EEPD1 ADCY1 CD68 ABCC2 CYBRD1 PRPF38B MLLT6 SRCIN1 TNFSF12-TNFSF13 GPR84 WNT11 LRRN4CL THSD7B ZNF385A RPTOR IRF1 DCUN1D3 HECW1 TBX15 JAZF1 DCN NPAS1 MMP3 GMIP BCL2L13 OPALIN GRID1 NUDCD3 PPARD GCG LYPD6 SPATA19 OSBPL11 TTC27 ARHGAP21 NELL2 EIF4A1 HCN3 WDR31 RP1 ABCB5 TRIM33 CDK5RAP2 SOCS3 THEMIS KIAA1755 PTPN5 RCBTB1 NPC1 TTC9C AP5M1 RBMS1 GCA TMEM86A ARHGAP42 PKLR UBXN1 SCEL AQR SMARCAD1 TTBK2 GNS VARS2 PRMT3 NCAPH SRGAP1 AGAP1 PRDM10 ITPR1 KIF15 EXOSC5 TACO1 KLHL1 PKNOX2 NTNG1 TPM3 PTPRM PHF11 PPIP5K2 SSTR1 AGMO RBM26 USH2A NPY2R SLC22A5 TBK1 LPAR2 ADRA1B THEM5 ZCCHC10 HNRNPA1 HOXB6 LRFN5 RNF150 TLL2 ADHFE1 GRM7 DCAF7 PSORS1C2 WNT2B GABRG3 SFTA2 PTPN4 BRINP3 KLHL7 RPN2 LRTOMT BNC1 TGM2 CPB2 STK39 IRGC HADHA HNRNPUL1 HDHD3 SMG9 HPGDS MEX3C CNTN6 ENTREP3 IFIH1 TBATA TAFA2 HSPA4 PGS1 IL6ST PDPK1 DNAH17 GOLM2 CTSS THEM4 UQCC3 TRIO FNDC7 ZC3H4 SPATA6L ATP8B4 DPP4 CDC42SE2 ALDH1A3 SENP6 THAP3 PAK1 FAXDC2 GABRB3 BSPRY MYOCD COPS8 FBXW7 PPP1R9A ENSA ROCK1 POLR1F PTPRC MYO3B NCAM2 ADGRF3 GALNTL6 MCC FXR2 SETDB2 APLP2 KDM5A MBD3L1 LETM2 PRSS27 CERS6 GM2A SLC31A1 STAC NUF2 FAM3C CIMAP3 PEX14 HOXB13 ATP2B2 PRPF4 ELAPOR1 CALB1 TSPAN2 CNOT8 CAMTA1 CLPB TESC INTS5 VRK2 MTX1 ST7L ELOVL4 ATP13A1 WARS2 HDAC9 ERC1 PDZRN3 MANBAL ENTPD1 UVRAG TAFA3 FGFR1 HOXB7 SRD5A2 VPS50 METAP1D CC2D2B MDGA2 PHF13 NSUN6 GRID2 KIAA1217 CCDC97 CLK2 PARD3B MAST4 RAPGEF4 TGFB1 NUP210L CNTN4 GFPT2 DGKG CCDC69 RIOK3 RHOA QSOX1 SEMA3E B3GNT8 SLC1A1 PPM1J NUP42 ARHGAP10 ITGA5 DHRS7 EPSTI1 RASGEF1B CADPS2 GBA1 NR3C2 MRPL22 ARHGAP44 CDH26 CAPZA1 TFPT NPC1L1 ADAMTS14 ALAD SNTG1 TMEM196 NUAK1 ADAMTSL4 GEMIN5 DNMBP RASSF3 CA10 EXOC5 MCL1 PDZD8 KATNBL1 KCTD5 NEK11 CSKMT DEF6 MET GBX2 BTBD9 USP34 MAPK9 LRIG2 OLA1 ANKRD55 KCNC2 NAT1 ANKRD29 PHOX2A PDZK1 SLC16A1 WDR36 LPP RNF183 HIPK3 SLC6A5 BSCL2 B4GALNT3 SLC12A6 TBC1D30 GNG4 OSMR PDE1C ATP11A EMC4 ZC3H13 TSNARE1 MMP1 XIRP2 MPDU1 SLC25A33 COPZ1 DNTT BDH1 FOXP2 OCA2 FBXW8 QTMAN PRPF31 ZBTB48 HADHB MUC20 MOV10 CCDC77 RUBCN SLC22A4 EMC7 FHIP1A INPPL1 SLC45A1 RICTOR RNMT RAPGEF2 SOX15 GJA8 DMAC2 OCLN PPP2R2C CABLES1 DCAF17 ZNF76 RORB NELL1 NDUFA3 PHACTR3 PLAUR FAP TLE3 BARX2 NFE2 APOD PDE4DIP DNAJC11 CACNB2 KIF2A WFS1 KCNH6 TMEM167B CCDC171 B9D2 OAT

Column: 12864_2020_6887_MOESM1_ESM.xlsx-Table_S5-Unnamed_1
Genes (309): SLC1A7 CCNB1IP1 FHIP1A CEP170 CREG1 CNIH4 AFG1L CTNND2 GALNT10 NVL MYOCD TSN METTL17 PCSK5 SLC39A2 PARP4 AOX1 MSANTD2 PRKG1 CYP4F22 CNBD1 TIGIT TTC28 EMC2 FGG CCSER2 CAPN7 TMIGD1 THAP3 DMXL1 DNAJC11 ABHD4 PTPN14 ADGRL2 CLPB GALNTL6 TEP1 SLC25A44 PRR16 CHRM5 MPC2 CHMP5 GCNT4 GTSF1 PARD3B LRBA MEPE RB1CC1 TSKU VSIG2 VRK2 MDH1B NELL1 ZNF80 NAALADL2 PTPRM SLC25A30 IFT57 SH3BP5 MPRIP ALG14 NPHP4 SIN3A NCOA3 MFN2 EP400 ZSCAN26 TAS1R1 SCEL C9 PRDM16 XIRP2 ATL2 TPPP2 CCDC175 PDE1B ITGBL1 SGO2 DPY19L2 NUDT7 CNN3 CCR4 IBSP BLTP1 TLE1 SMG5 SALL2 CCDC88C IL36A RHOBTB2 METTL3 IL20 EMC7 ZMYND8 RBM6 ACER3 MIIP IL1A ABO PARP2 TBC1D4 NKAPL DNAAF11 PHOX2A ENTREP2 GOLGA3 PLEKHG5 PLOD1 FGFR1 CCT3 LRRC9 FASTKD2 TMEM132B TOX4 NTRK2 DPY19L1 NDFIP2 DNAH6 TRRAP GABRA1 MIMS1 UNC79 TFRC ZDHHC20 REEP3 NOX3 ZBTB11 RBM26 NTRK3 ANAPC1 ADAM28 GLRB PLEKHB2 IVNS1ABP LRRC40 TRAPPC9 PDE8B SORCS3 RBM5 CARD11 MYL10 KIAA1217 TEKTL1 TRIM27 CRKL ITGA5 ASH1L JAKMIP1 EIF2AK3 GNB1L ANO5 SLC26A7 FBXW7 PGAM5 NCKAP5 NWD2 ELOVL4 ADGRL3 KIF15 MICU2 MORN3 ERI1 GRIA4 LMAN1 OR10G3 FAM81B CKAP2L COA1 DAD1 NOL9 TSACC MARCHF1 HEMGN SKIC3 TMEM79 BIN1 ETV1 PTPN9 PTGS2 MAML2 TRABD2A KATNBL1 TRHDE BZW1 TJP1 ADGRD1 SMARCB1 SPMIP9 TRIT1 ARHGAP21 LRRC7 RAN TGFA MRTFB SH2D4B AJAP1 TNNI3K NEK11 DAB2 LRAT RP1 NPEPL1 NCKAP1L DOK5 MPP7 TMEM120B ORAI1 ZNF423 COL26A1 GLB1 DCAF6 HMGCR CACNA1E KCNC2 NRGN NR3C2 STARD3NL SNX14 QKI ANKLE2 PLA2G4A RBM12B ABCF1 ZBTB48 SWAP70 RAPGEF4 CENPP TNRC6B DNER LRTOMT TMEM67 LEF1 DOT1L ECM2 SLC25A37 CASP14 NPM2 ARHGEF40 ARID2 LARGE1 RPS6KC1 ADAM9 USP15 CERT1 PCNP APP PHF13 TRIP12 EEPD1 FRMD4A PGBD1 PDE2A LZTR1 SMURF1 TMTC2 JMJD1C ARPP21 TMOD1 ADAM32 NT5E XPO7 SPP1 RASEF NBEA ESAM SDCCAG8 RNASE9 WSB1 TFCP2L1 BAG1 ADSL SELENOW ZSCAN31 PDE3B ZDHHC3 PEBP4 SCTR CAMTA1 PPP1R1A B3GLCT INPPL1 ASPN RYR3 EPB41L5 GLMP NANS COLEC10 SEPTIN5 TRMT10C IL36G PRKDC HSDL2 SLC1A6 CPOX SRSF11 GNL1 STX2 PLEKHA1 SWT1 FANCL SENP7 SULF2 PMF1 SLC12A6 ATG14 NDRG2 GBGT1 KCTD3 EMC4

Column: 12864_2020_6887_MOESM1_ESM.xlsx-Table_S7-Unnamed_1
Genes (672): KCNMB1 HADHA COPS7B CCT6A FBRSL1 PKNOX2 CLEC4A RNF183 GALNT14 TTYH1 MERTK MAP2K4 DACT3 CCNY LRPAP1 PRDM16 RPA1 POLD1 MGAT4A ANKS1A TESMIN GPI ROCK1 FBXL2 PPP1R36 EWSR1 LIPN SLC25A33 NRP1 TRMT2A ADAM32 MAST4 PYGM KIAA1958 COPS8 SLU7 RNF125 SLC44A5 ARMC6 ABCA4 IL36G ZMYM2 IRGC ECM2 TXNRD2 PLXNA1 HELLS CCDC175 COL19A1 NF1 NPY2R SNX14 ETV6 BRD2 RNLS AGBL4 SMURF1 KDM5A PRSS27 CCNF FGGY RAP1A PARP4 ADAM28 PHLDB2 NECTIN3 VWC2 NEO1 SUMF1 JAZF1 COL4A2 RASGRP2 WDR31 HIVEP3 DNAH17 IWS1 KIF27 HDAC11 SH2B2 ROR1 ARHGEF10L NPNT MCM8 VWA3B RAB3C FAM135B GEMIN7 RPTOR ZCCHC10 ABLIM2 AGAP1 GALNT1 ANKS6 SAXO4 CUTC MED20 PRPF38B RMND5A ATP2C1 GULP1 GALNT2 FNIP1 EXOC4 SLC10A2 GRK7 TBATA SYNE3 SLC5A6 MARCHF9 NR5A2 FBXW7 PRKG2 WDR4 BMP2 RCN3 EIF4G3 SNX25 CDKAL1 ZYG11B SNUPN CLEC9A SHROOM1 RFX3 GRIA1 CNTN4 FOXN2 PPIL6 NIBAN1 CAPRIN2 LRRC40 CAMK4 ARHGAP22 POR INSR GRIK2 SNX8 NR2C1 DNAJC1 AK4 WAPL GRB10 DLC1 PLXDC2 SYVN1 CNTNAP5 ADAD2 RPS6KC1 EYA2 CRB1 PGBD5 MCC NSUN6 AZGP1 SLC25A24 AKAP13 ERBIN DNA2 PHC3 EMC2 EPS8L1 RCOR3 CTDSPL CYBRD1 RNFT2 ADAMTS17 ADK VEPH1 DDX10 PDLIM4 CARMIL1 NCAPH TSPAN1 ATP8A2 MELK XIRP2 ABTB3 SHISA2 ARHGAP21 KCNT2 MAN1A2 FSTL4 KCNC4 ETS1 SLC30A2 HNRNPR DCDC2 CRTC1 SEC23IP TPD52 RAB11FIP4 SNRK RREB1 CDC42BPB PTPN5 SCTR AFAP1 PTPDC1 NOL9 PCCA CEP83 FAM120A SMG5 CNNM1 SOX6 HTR4 MINK1 DDX39B NUDCD3 NOTCH2 PARP8 GABRA2 RBFOX3 MED10 HTR7 CACNA1D CARS2 ASTN1 FHIP1A POMGNT1 KCNJ6 SLC22A4 SH3BP4 PRKD2 DEPDC5 EIF4EBP1 BUB1B ANKRD13D NEK4 PRPF4 LRBA ATL2 SLC12A6 IL4 TRIM35 TP63 ENTREP1 GLIS3 MBTPS1 HSPA4 ORC1 SYT6 SANBR ADGRF3 AGXT2 SNU13 SLC22A15 TGFBRAP1 RBM46 C6 KIRREL1 CDC42BPG ADAM9 ELP3 NAALADL2 PARD3 CAMK1D CTH ARFGEF2 SMC1B PDPK1 AKAP10 MAPK10 PTPN9 CBFA2T2 DUSP16 LZTR1 CALR3 INPP5E KLC1 HYDIN ARHGEF7 ARL15 SLC26A7 CUL1 CADPS2 KATNBL1 MAML3 PPFIA2 TPRG1 SPHKAP RASGEF1B VPS51 PPP1R37 NOCT DDB2 WDR47 WDR41 NT5E XPOT TANGO6 RAPGEF4 POSTN ITIH5 CHERP SH3RF3 SSH3 CENPP NELL2 SNTG1 PRPSAP2 RAPGEF2 ABCC6 FYTTD1 HERC2 NKTR PDE7B RING1 TBC1D19 SPOCK2 SETBP1 PSMB5 ARHGAP42 TBC1D1 RAD9B SSB MFHAS1 GEMIN5 PLCD4 PCSK2 CCSER2 SLC16A1 MSRB3 KIF1B CYP46A1 LPP SPIDR P4HA2 PMS1 STK39 PDE4D TENM3 PHTF1 RCBTB1 CNBD1 LSAMP SORBS1 FNDC3A SSPN NELL1 NPFFR1 MTMR2 KCNC2 COL14A1 SCAPER THAP7 RPN2 INPP4B BANP PHACTR3 KCNH1 RCC2 GPR31 FANCC LARS2 ANK2 SPNS2 BNC1 INPP4A ME1 VWA8 MBIP VWF GDPD5 ZSCAN26 MAPKAPK2 COPG2 KANSL1 TSPAN9 PLD5 CD47 PPP2R2C GIPC2 ZDHHC14 RYR1 TAS1R1 CYP27A1 NFE2 TSACC ATG2A ADAM19 BCL2L13 RFESD CHN2 IQCH SEC14L5 CCDC61 RIC1 MKKS VSTM4 KIF3A PLAC8 ZDHHC21 STYXL1 GXYLT1 HLA-DOA SGO2 SYNCRIP PCNX3 CD58 AGMO GPALPP1 SMARCAD1 EXT2 OTOF SLC25A21 DCN ALCAM ARMC12 GXYLT2 SOX5 DNAH5 ABRAXAS2 GALNT17 PTPRC SLC7A14 AHCYL2 FAP LYPD6B WDR1 LGALS12 FSTL1 FILIP1L ANGEL1 GMNN CCBE1 HIP1 ESRRG IDH2 CDK4 AGPAT5 NAT1 HPGDS SIMC1 ITGAM IL4R CLASRP PIK3CB PIGR GABBR2 KCTD5 NDUFS7 NIFK MRE11 FGF12 NDUFAF2 METTL5 ASTN2 CAMTA1 GRM1 IRX1 GMDS GRIK1 TRAPPC9 LRCH3 FUZ BTBD9 FBXL5 PARD3B FYN SGCD SEC14L1 ASNS PKHD1 VAV2 CREM PRTG SMG9 CHURC1 SMARCD1 SLC25A12 CACNB2 SLC2A1 FAH PTPN14 IFT88 FOXA3 CEP152 IGF2BP2 HENMT1 MYLK3 AGTPBP1 GAS2 FBXO42 RDX KRT80 MINDY3 TSNARE1 TBC1D9 KPNA6 SLC1A5 ALMS1 RHOT1 GRID2 IKZF4 FGF1 TGFBR3 ITGA5 PSTPIP1 NOX3 CDC14A ATP13A3 POU6F2 GALNT10 SLC30A9 SH3TC2 DRD2 PRKCH GALC KCNIP4 SALL2 CDC42BPA RP1 EPG5 PPP2R5B PPP1R12C DCC RORB MLLT10 TDRD9 CHD3 ARMC2 NCOA3 SDK1 JAKMIP1 QSOX1 CNTN3 LAMA2 HACD4 RAPGEF6 SECISBP2 TECTA SLMAP FNBP1L PWWP2B SNX31 NANS EXD2 CEMIP CAMSAP3 ZYG11A AFF4 PDZRN3 NTRK3 XPA MARK4 BRINP3 ASB7 BPIFB4 SS18 CCDC106 AKT3 MVB12B PMPCA ATP11A KIAA1217 CCM2 AK5 EPHB2 CERT1 SLC67A2 ST6GAL2 GTF3A CHD1 RAB38 SLC10A7 STRN KIF26B NR3C2 RABGAP1 CASQ2 ANKH HLA-DOB NTN5 KIF24 CAP1 RASEF POLR3B PDSS2 SIN3A GRHL2 ADGRA2 PPM1H MYO3B TRPM6 CFDP1 ADAM11 TRAF5 LYPD6 SLC6A17 ZCCHC14 GBE1 GRID1 PRKAG3 EPB42 BBS9 C9 SOWAHA HHAT PRKDC CACNA2D3 KCNG4 ATP2C2 PDLIM5 PDZK1 DNAH9 SMARCC1 KIF6 ACSS3 MS4A2 LRRC7 FERMT1 TRIT1 STX7 ERC1 ACTG1 FNDC7 HPGD APBB1IP ITGA8 FKBP5 LRTM1 LRRC74A ADGRD1 TFEC SEMA3A TBC1D32 HADHB TUBGCP3 COLEC12 EEF2 REEP5 TRHDE FBXW8 FAM3C BRAP CCDC60 ILKAP PELI2 ARHGAP24 GASK1A BYSL CLYBL AFF1 DCAF17 ASIC1 TBK1 ABCC4 KIF16B SIPA1L1 KCNK2 METTL8 DLEC1 GDF9 AOX1 SSBP2 GABRB3 ASH1L NLRP1 MFN2 FBXO34 TSPAN31 SLC38A10 CDC20B LAMB1 BID COQ8A KIAA0232 CC2D1B SULF2 PPP1R12A POLK EXOC3L2

Column: 12864_2020_Article_6887.nxml--Method
Caption: for each SNP between DBP and THB horses as described in Weir and Cockerham [**1**]  Candidate genes putatively selected by three statistical methods (FST, log2 θπ ratio and XP-CLR) affecting body size traits in DBPFST (top 1%)FGFR1SNTG1BMP2TBX15log2(θπ·DBP/θπ·THB)(top 1%)TRHDECAPN7GALNT10PDE1BARPP21FAM210ACNN3SWT1PRDM16XP-CLR (top 1%)IGF2BP2PRKG2ADAMTS17SH2B2PLXDC2TNS3AGTPBP1
Genes (21): BMP2 CAPN7 ADAMTS17 PDE1B FST SH2B2 TBX15 AGTPBP1 MIMS1 SWT1 TRHDE IGF2BP2 ARPP21 PRKG2 FGFR1 GALNT10 CNN3 PLXDC2 SNTG1 PRDM16 TNS3
